Gene lists read by software from the paper's tables and supplementary files (Rummagene). Names were converted to human gene symbols, whatever the organism studied; row order is not kept.

Genes (173): AASDHPPT ACR ACRBP ACTR1A ACYP1 ADH5 AGA AHCY AKR7A2 ALDH6A1 AP2S1 APEH ARHGEF7 ARSA ATP5PB BAG6 CAB39L CABCOCO1 CAMK1 CAPN1 CAPZA1 CATSPER3 CFAP144 CFAP300 CFAP68 CFAP90 CHKB CHMP6 CLK4 CLTA COL11A1 COL18A1 COPG2 CPB1 CPPED1 CPVL CRISP1 CTSF CYFIP2 DBI DCAKD DCTN2 DDX4 DNAI3 DNAJA3 DNASE1L1 DRC11 DRC3 EFCAB14 ELAPOR1 ELOC ELSPBP1 ERMP1 FABP5 FAM78A FBXL8 FKBP1A FKBP3 GDI2 GGCT GGH GLMN GLUD1 GMPR2 GNS GOLT1B GPC6 GPI GSS GSTK1 HDDC2 HLA-B HMGB4 HNRNPA0 HNRNPA1 HS1BP3 IFT80 IMMP1L IMPA1 IQCF5 ISOC1 KRT6B KXD1 LDHB LEFTY1 LETM1 LPCAT3 LRRC28 MDH1 MECR MFF MMUT MRPS7 MT-ND3 MYCBPAP NACA NAGA NAP1L4 NDUFB8 NME1 NME5 NNT NPC2 NSDHL NSFL1C NUDC NUDT3 PBK PCCB PDCD5 PEBP1 PGAM1 PKP1 PLIN3 PPL PPP1R2 PPP2R1A PPP2R5D PPP4C PRKD1 PSMD4 PSMF1 PTPA PTTG1IP QRICH2 RABAC1 RAD23A RAD23B RAP2B RBX1 RPL10A RPL26 RPL27 RPL30 RPLP1 RPS12 RPS13 RPS19 RPS27 RPS28 SAMHD1 SEC61A2 SEC61G SEC63 SERPINB6 SESN3 SH3GL1 SLC25A11 SMC3 SNRNP70 SNX9 SPACA7 SPAG9 SPATA33 SPATA4 SRI SRSF3 SSR3 SUN5 SURF4 SVIP TARDBP TMEM231 TMEM258 TOM1 TPMT TPPP2 TSN TXNDC2 UCHL1 VAT1 VDAC3 WARS1
Column: wjmh-42-610-s004.xls-蛋白-LAMC1

Genes (2181): AADAT AASDHPPT AASS ABAT ABCA1 ABCA10 ABCA12 ABCA13 ABCA2 ABCA3 ABCA4 ABCA5 ABCA6 ABCA7 ABCA8 ABCA9 ABCB1 ABCB10 ABCB11 ABCB4 ABCB5 ABCB6 ABCB7 ABCB8 ABCB9 ABCC1 ABCC10 ABCC11 ABCC12 ABCC2 ABCC3 ABCC4 ABCC5 ABCC6 ABCC8 ABCC9 ABCD1 ABCD2 ABCD3 ABCD4 ABCG1 ABCG2 ABCG4 ABCG5 ABCG8 ACACA ACACB ACADS ACAT1 ACAT2 ACE2 ACER1 ACER2 ACER3 ACHE ACLY ACO1 ACO2 ACOT12 ACOX1 ACOX3 ACP1 ACSM1 ACSM2A ACSM2B ACSM3 ACSM4 ACSM5 ACSM6 ACSS1 ACSS2 ACSS3 ACYP1 ACYP2 ADA ADA2 ADCY1 ADCY10 ADCY2 ADCY3 ADCY4 ADCY5 ADCY6 ADCY7 ADCY8 ADCY9 ADCYAP1 ADCYAP1R1 ADH1A ADH1B ADH1C ADH4 ADH5 ADH6 ADH7 ADIPOQ ADIPOR1 ADIPOR2 ADK ADM ADM2 ADORA1 ADORA2A ADORA2B ADORA3 ADPGK ADPRM ADRA1A ADRA1B ADRA1D ADRA2A ADRA2B ADRA2C ADRB1 ADRB2 ADRB3 ADSL ADSS1 ADSS2 AFDN AFMID AGAP2 AGER AGL AGMAT AGPAT1 AGPAT2 AGPAT3 AGPAT4 AGPAT5 AGT AGTR1 AGTR2 AGXT AGXT2 AK1 AK2 AK3 AK4 AK5 AK6 AK7 AK8 AK9 AKR1A1 AKR1B1 AKR1B10 AKT1 AKT1S1 AKT2 AKT3 ALAS1 ALAS2 ALDH18A1 ALDH1B1 ALDH2 ALDH3A1 ALDH3A2 ALDH3B1 ALDH3B2 ALDH4A1 ALDH5A1 ALDH6A1 ALDH7A1 ALDH9A1 ALDOA ALDOB ALDOC ALLC ALPG ALPI ALPL ALPP AMD1 AMDHD1 AMDHD2 AMH AMPD1 AMPD2 AMPD3 AMT AMY1A AMY1B AMY1C AMY2A AMY2B ANGPT1 ANGPT2 ANGPT4 AOC1 AOC2 AOC3 AOX1 APELA APLN APLNR APOA1 APOA4 APOB APPL1 APRT AQP1 AQP4 AQP8 AQP9 ARAF ARAP3 ARG1 ARG2 ARNT ARSA ASAH1 ASAH2 ASH1L ASIC2 ASL ASMTL ASNS ASPA ASPDH ASPNAT ASRGL1 ASS1 ATF1 ATF2 ATF4 ATF6B ATG101 ATG12 ATG13 ATG5 ATIC ATM ATOX1 ATP12A ATP1A1 ATP1A2 ATP1A3 ATP1A4 ATP1B1 ATP1B2 ATP1B3 ATP1B4 ATP2A1 ATP2A2 ATP2A3 ATP2B1 ATP2B2 ATP2B3 ATP2B4 ATP4A ATP4B ATP5F1A ATP5F1B ATP5F1C ATP5F1D ATP5F1E ATP5MC1 ATP5MC2 ATP5MC3 ATP5ME ATP5MF ATP5MG ATP5PB ATP5PD ATP5PF ATP5PO ATP6AP1 ATP6V0A1 ATP6V0A2 ATP6V0A4 ATP6V0B ATP6V0C ATP6V0D1 ATP6V0D2 ATP6V0E1 ATP6V0E2 ATP6V1A ATP6V1B1 ATP6V1B2 ATP6V1C1 ATP6V1C2 ATP6V1D ATP6V1E1 ATP6V1E2 ATP6V1F ATP6V1G1 ATP6V1G2 ATP6V1G3 ATP6V1H ATP7A ATP7B AVP AVPR1A AVPR1B AVPR2 AWAT2 AZIN2 B4GALNT1 B4GALT1 B4GALT2 B4GALT5 B4GALT6 BAAT BAD BAX BBOX1 BCAT1 BCAT2 BCKDHA BCKDHB BCL2 BCL2L11 BCL6 BDH1 BDKRB1 BDKRB2 BDNF BHMT BID BNIP3 BPGM BPNT1 BPNT2 BRAF BRS3 BST1 BTD C3 C3AR1 C5 C5AR1 C8orf44-SGK3 CA2 CA4 CAB39 CAB39L CACNA1A CACNA1B CACNA1C CACNA1D CACNA1E CACNA1F CACNA1G CACNA1H CACNA1I CACNA1S CAD CALCA CALCB CALCR CALCRL CALHM1 CALM1 CALM2 CALM3 CALML3 CALML4 CALML5 CALML6 CAMK1 CAMK1D CAMK1G CAMK2A CAMK2B CAMK2D CAMK2G CAMK4 CAMKK2 CAMKMT CANT1 CARNMT1 CARNS1 CASP3 CASP7 CASP8 CAT CBL CBLB CBLIF CBS CCK CCKAR CCKBR CCL2 CCNA1 CCNA2 CCNB1 CCNB2 CCNB3 CCND1 CCND2 CCNG2 CD36 CD38 CDA CDC42 CDIPT CDK2 CDK4 CDKN1A CDKN1B CDKN2B CDKN2D CDS1 CDS2 CEBPA CELA2A CELA2B CELA3A CELA3B CEPT1 CERK CERS1 CERS2 CERS3 CERS4 CERS5 CERS6 CES1 CES2 CFTR CGA CHAT CHDH CHIA CHIT1 CHKA CHKB CHPT1 CHRM1 CHRM2 CHRM3 CHRM4 CHRM5 CHRNA1 CHRNA10 CHRNA2 CHRNA3 CHRNA4 CHRNA5 CHRNA6 CHRNA7 CHRNA9 CHRNB1 CHRNB2 CHRNB3 CHRNB4 CHRND CHRNE CHRNG CHUK CIDEA CISH CKB CKM CKMT1A CKMT1B CKMT2 CLCN2 CMAS CMPK1 CMPK2 CNDP1 CNDP2 CNGA1 CNGA2 CNGA3 CNGA4 CNGB1 CNGB3 CNR1 CNR2 COASY COL10A1 COL11A1 COL11A2 COL12A1 COL13A1 COL14A1 COL15A1 COL16A1 COL17A1 COL18A1 COL19A1 COL1A1 COL1A2 COL20A1 COL21A1 COL22A1 COL23A1 COL24A1 COL25A1 COL26A1 COL27A1 COL28A1 COL2A1 COL3A1 COL4A1 COL4A2 COL4A3 COL4A4 COL4A5 COL4A6 COL5A1 COL5A2 COL5A3 COL6A1 COL6A2 COL6A3 COL6A5 COL6A6 COL7A1 COL8A1 COL8A2 COL9A1 COL9A2 COL9A3 COLGALT1 COLGALT2 COMT CORT COX10 COX11 COX15 COX17 COX4I1 COX4I2 COX5A COX5B COX6A1 COX6A2 COX6B1 COX6B2 COX6C COX7A1 COX7A2 COX7A2L COX7B COX7B2 COX7C COX8A COX8C COXFA4 COXFA4L2 CPA1 CPA2 CPA3 CPB1 CPB2 CPS1 CPT1A CPT1B CPT1C CREB1 CREB3 CREB3L1 CREB3L2 CREB3L3 CREB3L4 CREB5 CREBBP CRH CRHR1 CRHR2 CRK CRKL CRLS1 CRTC2 CS CSAD CSH1 CSH2 CSN2 CSNK1E CTH CTPS1 CTPS2 CTRB1 CTRB2 CTRL CTSD CTSG CUBN CUL2 CXCL8 CYB5R1 CYB5R2 CYB5R3 CYB5R4 CYB5R5 CYBB CYBRD1 CYC1 CYCS CYP11A1 CYP11B2 CYP17A1 CYP21A2 CYP2A6 CYP2A7 CYP2E1 CYP3A4 CYP7A1 CYSLTR1 CYSLTR2 DAGLA DAGLB DAO DBH DBT DCK DCT DCTD DCTPP1 DDC DDIT3 DDO DEFB1 DEGS1 DEGS2 DERA DGKA DGKB DGKD DGKE DGKG DGKH DGKI DGKK DGKQ DGKZ DGUOK DHODH DHTKD1 DIAPH1 DLAT DLD DLST DMGDH DOT1L DPP4 DPYD DPYS DRD1 DRD2 DRD3 DRD4 DRD5 DTYMK DUT ECHDC1 ECHS1 EDN1 EDN2 EDN3 EDNRA EDNRB EEF2 EEF2K EGF EGFR EGLN1 EGLN2 EGLN3 EGR1 EHHADH EHMT1 EHMT2 EIF2AK3 EIF2S1 EIF4E EIF4E1B EIF4E2 EIF4EBP1 ELAVL1 ELF5 ELK1 ELN ELOB ELOC ENO1 ENO2 ENO3 ENO4 ENPP1 ENPP3 ENPP4 ENPP7 ENTPD1 ENTPD2 ENTPD3 ENTPD4 ENTPD5 ENTPD6 ENTPD8 EP300 EPHX1 EPO ERBB2 ERN1 ESR1 ESR2 ETHE1 ETNK1 ETNK2 ETNPPL EXOC7 EZH1 EZH2 F2 F2R F2RL1 F2RL2 F2RL3 F3 FAH FAHD1 FAS FASLG FASN FBP1 FBP2 FBXO25 FBXO32 FCER1A FCER1G FCSK FFAR1 FFAR2 FGFR1 FGFR2 FGFR3 FH FHIT FLOT1 FLOT2 FLT1 FLT3 FN1 FOLH1 FOS FOXG1 FOXO1 FOXO3 FOXO4 FOXO6 FPGT FPR1 FPR2 FPR3 FSHB FSHR FTCD FTH1 FTL FXYD1 FXYD2 FYN G6PC1 G6PC2 G6PC3 G6PD GAA GAB2 GABARAP GABARAPL1 GABARAPL2 GABBR1 GABBR2 GABRA1 GABRA2 GABRA3 GABRA4 GABRA5 GABRA6 GABRB1 GABRB2 GABRB3 GABRD GABRE GABRG1 GABRG2 GABRG3 GABRP GABRQ GABRR1 GABRR2 GABRR3 GAD1 GAD2 GADD45A GADD45B GADD45G GADL1 GAL GAL3ST1 GALC GALE GALK1 GALK2 GALM GALP GALR1 GALR2 GALR3 GALT GAMT GANC GAPDH GAPDHS GART GATM GBA1 GBA2 GBA3 GBE1 GCAT GCDH GCG GCGR GCK GCSH GDA GFPT1 GFPT2 GFUS GH1 GH2 GHR GHRH GHRHR GHRL GHSR GIP GIPR GLA GLB1 GLDC GLI1 GLI3 GLO1 GLP1R GLP2R GLRA1 GLRA2 GLRA3 GLRB GLS GLS2 GLUD1 GLUD2 GLUL GLYCTK GMDS GMPPA GMPPB GMPR GMPR2 GMPS GNA11 GNA12 GNA13 GNAI1 GNAI2 GNAI3 GNAO1 GNAQ GNAS GNAT3 GNB1 GNB2 GNB3 GNB4 GNB5 GNE GNG10 GNG11 GNG12 GNG13 GNG2 GNG3 GNG4 GNG5 GNG7 GNG8 GNGT1 GNGT2 GNMT GNPAT GNPDA1 GNPDA2 GNPNAT1 GNRH1 GNRH2 GNRHR GOT1 GOT1L1 GOT2 GPAM GPAT2 GPAT3 GPAT4 GPCPD1 GPD1 GPD1L GPD2 GPHA2 GPHB5 GPHN GPI GPR119 GPR156 GPR35 GPR50 GPR83 GPT GPT2 GRB2 GRHPR GRIA1 GRIA2 GRIA3 GRIA4 GRID1 GRID2 GRIK1 GRIK2 GRIK3 GRIK4 GRIK5 GRIN1 GRIN2A GRIN2B GRIN2C GRIN2D GRIN3A GRIN3B GRM1 GRM2 GRM3 GRM4 GRM5 GRM6 GRM7 GRM8 GRP GRPR GSK3A GSK3B GSTA1 GSTA2 GSTA3 GSTA4 GSTA5 GSTM1 GSTM2 GSTM3 GSTM4 GSTM5 GSTO1 GSTO2 GSTP1 GSTT1 GSTT2 GSTT2B GSTZ1 GUCY1A1 GUCY1A2 GUCY1B1 GUCY2C GUCY2D GUCY2F GUK1 GUSB GYG1 GYG2 GYS1 GYS2 GZMA H6PD HADH HADHA HAGH HAL HAO1 HAO2 HAP1 HCAR1 HCAR2 HCAR3 HCN2 HCN4 HCRT HCRTR1 HCRTR2 HDC HDDC2 HDDC3 HEPH HEPHL1 HEXA HEXB HGD HHIP HIBCH HIF1A HK1 HK2 HK3 HKDC1 HMGCL HMGCLL1 HMGCR HMGCS1 HMGCS2 HMOX1 HMOX2 HNF4A HNMT HOGA1 HOMER1 HOMER2 HOMER3 HPD HPRT1 HRAS HRH1 HRH2 HRH3 HRH4 HSD3B1 HSD3B2 HTR1A HTR1B HTR1D HTR1E HTR1F HTR2A HTR2B HTR2C HTR3A HTR3B HTR3C HTR3D HTR3E HTR4 HTR5A HTR6 HTR7 HYI HYKK IAPP ICAM1 IDH1 IDH2 IDH3A IDH3B IDH3G IDNK IFNG IFNGR1 IFNGR2 IGF1 IGF1R IKBKB IL10 IL1A IL1B IL4I1 IL6 IL6R IL7R IMPDH1 IMPDH2 INPP5A INPPL1 INS INSL3 INSL5 INSR IRF1 IRS1 IRS2 IRS4 ITCH ITPA ITPR1 ITPR2 ITPR3 JAK2 JMJD7-PLA2G4B JUN KCNE3 KCNJ11 KCNJ13 KCNJ5 KCNJ6 KCNK2 KCNK3 KCNK5 KCNK9 KCNMA1 KCNMB1 KCNMB2 KCNMB3 KCNMB4 KCNN1 KCNN2 KCNN3 KCNN4 KCNQ1 KCNU1 KDSR KISS1 KISS1R KIT KL KLF2 KMT2A KMT2B KMT2C KMT2D KMT2E KMT5A KMT5B KMT5C KNG1 KRAS L2HGDH L3HYPDH LACC1 LALBA LAP3 LCAT LCLAT1 LCT LDHA LDHAL6A LDHAL6B LDHB LDHC LDHD LDLR LEP LEPR LHB LHCGR LHPP LIPE LMBRD1 LPAR1 LPAR2 LPAR3 LPAR4 LPAR6 LPCAT1 LPCAT2 LPCAT3 LPCAT4 LPGAT1 LPIN1 LPIN2 LPIN3 LRAT LRTOMT LTB4R LTB4R2 LTBR LYNX1 LYPD6 LYPD6B LYPLA1 LYPLA2 MAFA MAOA MAOB MAP2K1 MAP2K2 MAP3K11 MAP3K5 MAP3K7 MAPK1 MAPK10 MAPK11 MAPK12 MAPK13 MAPK14 MAPK3 MAPK8 MAPK9 MAS1 MBOAT1 MBOAT2 MBOAT7 MC1R MC2R MC3R MC4R MC5R MCEE MCHR1 MCHR2 MDH1 MDH2 MDM2 ME1 ME2 ME3 MECOM MEP1A MEP1B MET MGAM MGAM2 MGST1 MGST2 MGST3 MIF MINPP1 MKNK1 MKNK2 MLN MLNR MLX MLXIP MLXIPL MLYCD MMACHC MME MMP2 MMUT MPI MPO MPST MS4A2 MT-ATP6 MT-ATP8 MT-CO1 MT-CO2 MT-CO3 MT-CYB MT-ND1 MT-ND2 MT-ND3 MT-ND4 MT-ND4L MT-ND5 MT-ND6 MT1A MT1B MT1E MT1F MT1G MT1H MT1HL1 MT1M MT1X MT2A MTNR1A MTNR1B MTOR MYC MYL9 NADK NADK2 NADSYN1 NAGK NAMPT NANP NANS NAPRT NAT1 NAT2 NCEH1 NDUFA1 NDUFA10 NDUFA11 NDUFA12 NDUFA13 NDUFA2 NDUFA3 NDUFA5 NDUFA6 NDUFA7 NDUFA8 NDUFA9 NDUFAB1 NDUFB1 NDUFB10 NDUFB11 NDUFB2 NDUFB3 NDUFB4 NDUFB5 NDUFB6 NDUFB7 NDUFB8 NDUFB9 NDUFC1 NDUFC2 NDUFC2-KCTD14 NDUFS1 NDUFS2 NDUFS3 NDUFS4 NDUFS5 NDUFS6 NDUFS7 NDUFS8 NDUFV1 NDUFV2 NDUFV3 NEU1 NEU2 NEU3 NEU4 NFATC1 NFKB1 NFKBIA NFS1 NIT2 NLK NMB NMBR NME1 NME1-NME2 NME2 NME3 NME4 NME6 NME7 NMNAT1 NMNAT2 NMNAT3 NMRK1 NMRK2 NMS NMU NMUR1 NMUR2 NNMT NNT NOS1 NOS2 NOS3 NOX1 NOX4 NPB NPBWR1 NPBWR2 NPFF NPFFR1 NPFFR2 NPL NPPA NPR1 NPR2 NPS NPSR1 NPVF NPW NPY NPY1R NPY2R NPY4R NPY4R2 NPY5R NR0B2 NR1H2 NR1H3 NR1H4 NR3C1 NR4A1 NR4A2 NRAS NSD1 NSD2 NSD3 NSF NSMAF NT5C NT5C1A NT5C1B NT5C1B-RDH14 NT5C2 NT5C3A NT5C3B NT5DC4 NT5E NT5M NTPCR NTRK1 NTRK3 NTS NTSR1 NTSR2 NUDT12 NUDT16 NUDT2 NUDT5 NUDT9 OAT ODC1 OGA OGDH OGDHL OGT OPRD1 OPRK1 OPRL1 OPRM1 ORAI1 OXCT1 OXCT2 OXT OXTR P2RX1 P2RX2 P2RX3 P2RX4 P2RX5 P2RX6 P2RX7 P2RY1 P2RY10 P2RY11 P2RY13 P2RY14 P2RY2 P2RY4 P2RY6 P2RY8 P4HA1 P4HA2 P4HA3 PAH PAICS PAK1 PANK1 PANK2 PANK3 PAPSS1 PAPSS2 PAQR6 PAQR9 PARD3 PATE1 PATE2 PATE3 PATE4 PC PCCA PCCB PCK1 PCK2 PCLO PCYT1A PCYT1B PCYT2 PDE10A PDE11A PDE1A PDE1B PDE1C PDE2A PDE3A PDE3B PDE4A PDE4B PDE4C PDE4D PDE5A PDE6A PDE6B PDE6C PDE6D PDE6G PDE6H PDE7A PDE7B PDE8A PDE8B PDE9A PDGFRA PDGFRB PDHA1 PDHA2 PDHB PDK1 PDPK1 PDX1 PDYN PEMT PENK PFAS PFKFB1 PFKFB2 PFKFB3 PFKFB4 PFKL PFKM PFKP PGA3 PGA4 PGA5 PGAM1 PGAM2 PGAM4 PGD PGK1 PGK2 PGLS PGM1 PGM2 PGM2L1 PGM3 PGP PGRMC1 PGRMC2 PGS1 PHGDH PHKA1 PHKA2 PHKB PHKG1 PHKG2 PHOSPHO1 PHYKPL PIK3CA PIK3CB PIK3CD PIK3R1 PIK3R2 PIK3R3 PIM1 PIPOX PISD PKD1L3 PKD2L1 PKLR PKM PLA1A PLA2G10 PLA2G12A PLA2G12B PLA2G15 PLA2G1B PLA2G2A PLA2G2C PLA2G2D PLA2G2E PLA2G2F PLA2G3 PLA2G4A PLA2G4B PLA2G4C PLA2G4D PLA2G4E PLA2G4F PLA2G5 PLA2G6 PLAAT2 PLAAT3 PLB1 PLCB1 PLCB2 PLCB3 PLCB4 PLCD1 PLCD3 PLCD4 PLCE1 PLCG1 PLCG2 PLCL1 PLD1 PLD2 PLD3 PLD4 PLG PLK1 PLK2 PLK3 PLK4 PLN PLOD1 PLOD2 PLOD3 PLPP1 PLPP2 PLPP3 PLPP4 PLPP5 PMCH PMM1 PMM2 PNLIP PNMT PNOC PNP PNPLA6 PNPLA7 POMC POPDC1 POPDC2 POPDC3 PPA1 PPA2 PPARA PPARG PPARGC1A PPARGC1B PPAT PPCDC PPCS PPP1CA PPP1CB PPP1CC PPP1R12A PPP1R1B PPP1R3A PPP1R3B PPP1R3C PPP1R3D PPP1R3E PPP1R3F PPP2CA PPP2CB PPP2R1A PPP2R1B PPP2R2A PPP2R2B PPP2R2C PPP2R2D PPP2R3A PPP2R3B PPP2R3C PPP2R5A PPP2R5B PPP2R5C PPP2R5D PPP2R5E PPP3CA PPP3CB PPP3CC PPP3R1 PPP3R2 PPP4C PPP4R3A PPP4R3B PPP4R3C PPY PRCP PRDM16 PRDM2 PRDM6 PRDM7 PRDM9 PRKAA1 PRKAA2 PRKAB1 PRKAB2 PRKACA PRKACB PRKACG PRKAG1 PRKAG2 PRKAG3 PRKAR1A PRKAR1B PRKAR2A PRKAR2B PRKCA PRKCB PRKCD PRKCE PRKCG PRKCI PRKCQ PRKCZ PRKD1 PRKD2 PRKD3 PRL PRLH PRLHR PRLR PRMT1 PRODH PRODH2 PRPS1 PRPS1L1 PRPS2 PRSS1 PRSS2 PRSS3 PRUNE1 PSAP PSAPL1 PSAT1 PSPH PTAFR PTCH1 PTDSS1 PTDSS2 PTEN PTGDR PTGER1 PTGER2 PTGER3 PTGER4 PTGFR PTGIR PTH PTH1R PTH2 PTH2R PTPA PTPN1 PTPN11 PTPRF PYCR1 PYCR2 PYCR3 PYGB PYGL PYGM PYY QPRT QRFP QRFPR RAB10 RAB11B RAB14 RAB2A RAB3A RAB8A RAC1 RAC2 RAC3 RAF1 RAG1 RAG2 RAP1A RAP1B RAPGEF1 RAPGEF3 RAPGEF4 RB1CC1 RBKS RBL2 RBP2 RBX1 RELA RENBP RET RGN RHEB RHOA RHOQ RIMKLA RIMKLB RIMS2 RLN1 RLN2 RLN3 ROCK1 ROCK2 RPE RPEL1 RPIA RPS6 RPS6KA1 RPS6KA2 RPS6KA3 RPS6KA6 RPS6KB1 RPS6KB2 RPTOR RRAS RRAS2 RRM1 RRM2 RRM2B RXFP1 RXFP2 RXFP3 RXFP4 RXRA RYR2 S100G S1PR1 S1PR2 S1PR3 S1PR4 S1PR5 SARDH SAT1 SAT2 SCARB1 SCD SCD5 SCN2A SCN3A SCN9A SCNN1A SCNN1B SCNN1G SCO2 SCT SCTR SDHA SDHB SDHC SDHD SDS SDSL SELE SELENBP1 SELENOI SERPINE1 SESN1 SESN2 SESN3 SETD1A SETD1B SETD2 SETD7 SETDB1 SETDB2 SETMAR SGK1 SGK2 SGK3 SGMS1 SGMS2 SGPL1 SGPP1 SGPP2 SH2B2 SHC1 SHC2 SHC3 SHC4 SHMT1 SHMT2 SI SIK1 SIK2 SIRT1 SIRT2 SIRT3 SIRT4 SIRT5 SIRT6 SIRT7 SKP2 SLC10A1 SLC10A2 SLC11A2 SLC12A5 SLC15A1 SLC16A10 SLC16A3 SLC19A1 SLC19A2 SLC19A3 SLC1A1 SLC1A5 SLC22A1 SLC22A7 SLC22A8 SLC23A1 SLC25A10 SLC26A3 SLC26A6 SLC26A9 SLC27A1 SLC27A2 SLC27A3 SLC27A4 SLC27A5 SLC27A6 SLC2A1 SLC2A2 SLC2A4 SLC2A5 SLC30A1 SLC31A1 SLC32A1 SLC34A1 SLC34A2 SLC34A3 SLC36A1 SLC36A2 SLC36A3 SLC36A4 SLC37A4 SLC38A1 SLC38A2 SLC38A3 SLC38A5 SLC39A4 SLC3A1 SLC3A2 SLC40A1 SLC46A1 SLC4A2 SLC4A4 SLC4A5 SLC51A SLC51B SLC52A3 SLC5A1 SLC5A6 SLC6A1 SLC6A11 SLC6A12 SLC6A13 SLC6A19 SLC7A5 SLC7A7 SLC7A8 SLC7A9 SLC8A1 SLC8A2 SLC8A3 SLC9A1 SLC9A3 SLCO1A2 SLCO1B1 SLCO1B3 SLURP1 SLURP2 SMAD2 SMAD3 SMAD4 SMOX SMPD1 SMPD2 SMPD3 SMPD4 SMS SMYD1 SMYD2 SMYD3 SNAP25 SOCS1 SOCS2 SOCS3 SOCS4 SOCS5 SOCS6 SOCS7 SOD2 SORBS1 SOS1 SOS2 SOX9 SPHK1 SPHK2 SPTLC1 SPTLC2 SPTLC3 SPTSSA SPTSSB SPX SQOR SRC SREBF1 SRM SRR SST SSTR1 SSTR2 SSTR3 SSTR4 SSTR5 STAR STAT1 STAT3 STAT5A STAT5B STEAP1 STEAP2 STK11 STK4 STRADA STRADB STX1A SUCLA2 SUCLG1 SUCLG2 SUCNR1 SULT2A1 SUOX SUV39H1 SUV39H2 TAAR1 TAAR2 TAAR5 TAAR6 TAAR8 TAAR9 TAC1 TAC3 TAC4 TACR1 TACR2 TACR3 TAFAZZIN TALDO1 TAP1 TAP2 TAS1R1 TAS1R2 TAS1R3 TAS2R1 TAS2R10 TAS2R13 TAS2R14 TAS2R16 TAS2R19 TAS2R20 TAS2R3 TAS2R30 TAS2R31 TAS2R38 TAS2R39 TAS2R4 TAS2R40 TAS2R41 TAS2R42 TAS2R43 TAS2R45 TAS2R46 TAS2R5 TAS2R50 TAS2R60 TAS2R7 TAS2R8 TAS2R9 TAT TBC1D1 TBC1D4 TBXA2R TCIRG1 TCN2 TEK TF TFRC TGFB1 TGFB2 TGFB3 TGFBR1 TGFBR2 TH THBD THRA THRB THTPA TIAM1 TIGAR TIMP1 TK1 TK2 TKT TKTL1 TKTL2 TLR4 TMEM97 TMLHE TNF TNFRSF11A TNFRSF1A TNFSF10 TNFSF11 TNNI3 TP53 TPI1 TPK1 TPMT TPO TPTEP2-CSNK1E TRADD TRAF2 TRAK2 TREH TRH TRHR TRIB3 TRIP10 TRPM4 TRPM5 TRPM6 TRPM7 TRPV1 TRPV6 TSC1 TSC2 TSHB TSHR TSPO TST TYMP TYMS TYR TYRP1 UAP1 UAP1L1 UCK1 UCK2 UCKL1 UCN UCN2 UCN3 UGCG UGDH UGP2 UGT1A1 UGT1A10 UGT1A3 UGT1A4 UGT1A5 UGT1A6 UGT1A7 UGT1A8 UGT1A9 UGT2A1 UGT2A2 UGT2A3 UGT2B10 UGT2B11 UGT2B15 UGT2B17 UGT2B28 UGT2B4 UGT2B7 UGT8 ULK1 UMPS UPB1 UPP1 UPP2 UQCR10 UQCR11 UQCRB UQCRC1 UQCRC2 UQCRFS1 UQCRH UQCRHL UQCRQ URAD UROC1 USP7 UTS2 UTS2B UTS2R UXS1 VAMP2 VAV1 VAV2 VAV3 VCAM1 VDR VEGFA VEGFB VEGFC VEGFD VGF VHL VIP VIPR1 VIPR2 VNN1 VNN2 XBP1 XDH XPNPEP2
Column: wjmh-42-610-s004.xls-代谢-AACS

Genes (346): AACS AASDHPPT ABCA5 ABCA7 ABCB1 ABCB8 ABCD1 ABCD3 ABCG1 ABCG2 ACR ACRBP ACSM1 ACYP1 ADA2 ADCY10 ADCY6 ADCY8 ADH5 ADM ADPGK AGL AGT AK1 AK7 ALDH18A1 ALDH3B1 ALDH3B2 ALDH5A1 ALDH6A1 ALLC AMPD2 AMY2B AQP9 ARSA ASRGL1 ATP1A1 ATP1A4 ATP2A1 ATP2A3 ATP2B1 ATP4A ATP6V0A2 ATP6V0C ATP6V0E1 ATP6V1C2 BCKDHB BCL6 BTD C5AR1 CAB39L CACNA1D CACNA1I CALM3 CAMK1 CAMK1D CASP3 CBL CCL2 CCNB1 CD38 CDKN2B CDKN2D CDS1 CERS1 CERS4 CFAP144 CFAP90 CHKB CHRM3 CHRM4 CHRNB2 CISH CKM CMPK2 CNGA4 COL11A1 COL18A1 COL1A1 COL1A2 COL21A1 COL22A1 COL4A1 COL4A2 COL5A1 COL6A1 COL9A2 COPG2 COX11 COX6B2 COX7B2 CPA2 CPB1 CREB3L4 CRTC2 CSAD CTH CTSD CXCL8 CYCS CYFIP2 DCT DDIT3 DEGS1 DERA DGKD DNAI3 DOT1L DRC11 DRC3 EGLN3 EIF2AK3 ELAPOR1 ELAVL1 ELN ELOC ENPP3 ERN1 EZH1 F3 FBXO25 FGFR1 FOS FOXO1 FOXO4 FPR1 GABBR2 GADD45B GADD45G GALT GCSH GFPT2 GGH GHR GLA GLUD1 GMDS GMPR2 GNA11 GNAO1 GNE GNG11 GNG7 GNPDA2 GOLT1B GOT1 GPHN GPI GRIK1 GRIN2A GRIN2D GRM8 GSTK1 GSTT2B GUCY2D GYS1 H6PD HDDC2 HK3 HLA-B HMOX2 HOMER3 HTR7 ICAM1 IFNGR1 IL1A IL1B IL4I1 ISOC1 ITPA KCNK3 KLF2 KMT2A LAMC1 LDHAL6B LDHB LDHC LDLR LMBRD1 LPAR2 LPAR6 LPCAT2 LPCAT3 LRAT LTBR MAP3K7 MBOAT7 MDH1 MEP1A MGST1 MGST2 MKNK1 MLX MLXIP MLXIPL MLYCD MPST MYL9 NADK2 NDUFA7 NDUFAB1 NDUFB5 NDUFB8 NDUFC2 NDUFS6 NEU1 NFKBIA NFS1 NME1 NME3 NME6 NMNAT1 NNT NOS3 NSDHL NT5C3A NUDT12 NUDT5 NUDT9 P4HA1 PAICS PANK2 PATE2 PATE3 PATE4 PCCB PDE4B PDE6A PDHA2 PEMT PENK PFKFB3 PFKM PFKP PGAM1 PGM2 PGM2L1 PGS1 PHKA1 PIK3CA PIK3R3 PKD2L1 PLA1A PLA2G4A PLA2G4F PLB1 PLCD1 PLCE1 PLCG2 PLK1 PLK2 PLK3 PLOD1 PLOD3 PLPP2 PLPP3 PNP PPARA PPL PPP1R3D PPP1R3F PPP2CB PPP2R1A PPP2R5B PPP2R5D PPP4C PRKAA2 PRKAB1 PRKAB2 PRKACA PRKAR2B PRKCG PRKD1 PRLR PRPS1L1 PSPH PTAFR PTPA PTPN1 PYCR3 PYGM RAPGEF3 RBX1 RENBP RPTOR RRM2 RRM2B SAMHD1 SAT2 SDSL SEC63 SELENOI SESN2 SESN3 SETDB2 SGK1 SH2B2 SIRT4 SIRT5 SLC11A2 SLC16A3 SLC1A5 SLC2A1 SLC2A5 SLC30A1 SLC31A1 SLC38A2 SLC4A2 SLC6A13 SLC7A5 SLC7A7 SLCO1B3 SMOX SNAP25 SOCS3 SOS1 SPHK2 SRC SREBF1 STAT5A STEAP2 SUN5 SURF4 SUV39H1 TAP1 TCIRG1 TCN2 TFRC THRB TIAM1 TKTL1 TMEM231 TNFSF10 TPMT TRIB3 TYMS UAP1L1 UCHL1 UCK2 UCKL1 UMPS UPP1 UXS1 VDR VEGFA VIPR1
Column: wjmh-42-610-s004.xls-frequency-Supplement_Table_4_The_genes_altered_simultaneously_in_at_least_two_omics_analyses

Paper: PMC11216965
